Paper: PMC3157336 (part 3 of 3)
Gene lists read by software from the paper's tables and supplementary files (Rummagene). Names were converted to human gene symbols, whatever the organism studied; row order is not kept.

Column: pone.0022519.s003.csv--kinase
Caption: the examined miRNAs, kinases and TFs as well as their interactions (Files S1, S2, **S3**)  Kinase-TF relationships. The File S3 lists the kinase-TF associations necessary to link active TF to the transfecting miRNA in each miRNA-transfection experiment. For more details see File S1.(CSV)  Click here for additional data file
Genes (56): CDK2, CAMK2A, NLK, PRKAA2, PRKD1, IRAK1, JAK2, CAMK2G, TYK2, MAPK1, CDK5, HIPK2, NTRK3, DYRK1A, PRKACA, JAK1, MAPK8, MAPK9, EIF2AK2, MAP3K7, CDKN2A, RPS6KA5, MAPK3, MAP3K8, ABL1, CALM1, MAPK11, PIK3R1, MAPKAPK2, CHUK, CSNK2A2, PTK2, VRK1, SNRK, TP53RK, MAGI1, PRKCA, CAMK4, RPS6KA3, CSNK1A1, MAPK14, SKP2, HIPK1, RIPK1, CDK9, RPS6KA4, MST1R, MAPK13, PRKG1, IKBKB, RPS6KA2, RPS6KA1, CSNK1D, CSNK2A1, PRKDC, SGK1

Column: pone.0022519.s003.csv--Target
Genes (23): ESR1, STAT1, E2F1, TP53, HNF4A, SETD2, SPIB, TFAP2A, PPARG, HMGB1, HSF1, SRF, JUN, AR, CREM, REL, EP300, NFKB1, RUNX1, CREB1, DDIT3, NR3C1, STAT5B
